Source: Rummagene, which extracts columns of genes from supplementary tables. Genes are given as human symbols even where the study used another organism, and not in the table's order.

Genes (7): RPS13, RPS15, RPS16, RPS17, RPS18, RPS19, RPS20
Column: 41467_2025_62699_MOESM1_ESM.pdf-1-S11

Paper: PMC12343840
